Paper: PMC10924820
Gene lists read by software from the paper's tables and supplementary files (Rummagene). Names were converted to human gene symbols, whatever the organism studied; row order is not kept.

Column: 12672_2024_926_MOESM4_ESM.xlsx-Supplementary_Table_1-GeneCards-SearchResults
Genes (473): ABHD2, ABHD4, ABL1, ACP1, ACTB, ACTG1, ADAMTSL1, ADCY10, AFAP1L1, AFP, AKT1, AKT2, AKT3, ANGPTL2, ANGPTL4, ANKRD13C, ANXA2, ANXA5, APOBEC3G, AR, ARHGDIA, ARHGDIB, ARHGEF7, ATF2, ATF4, BAD, BAG1, BAG4, BAK1, BAX, BCAR1, BCL2, BCL2L1, BCL2L11, BCL2L15, BCL2L2, BDNF, BID, BIN1, BIRC3, BIRC5, BMF, BMP6, BNIP3, BNIP3L, BRAF, BRCA1, BRCA2, BRMS1, BSG, BST2, BUB1, BUB3, C5AR1, CALR, CASP10, CASP2, CASP3, CASP6, CASP8, CASP9, CAV1, CBL, CCAR2, CCDC178, CCDC80, CCN1, CCN2, CCN6, CCND1, CCR7, CD151, CD24, CD36, CD44, CD63, CDC25C, CDC42, CDCP1, CDH1, CDH2, CDH3, CDK1, CDK11A, CDK11B, CDK2, CDKN1A, CDKN1B, CDKN2A, CDKN3, CDX2, CEACAM1, CEACAM3, CEACAM4, CEACAM5, CEACAM6, CEACAM8, CEBPB, CEMIP, CENPF, CFLAR, CHEK2, CLDN1, CLDN18, CLIC4, CLU, COL13A1, COL4A2, CPEB2, CPT1A, CRABP2, CRIPTO, CRYAB, CRYBA1, CSK, CSNK2A1, CSPG4, CTBP1, CTNNA1, CTNNB1, CTNND1, CTTN, CXCL12, CXCL14, CXCL8, CXCR4, CYCS, DAP3, DAPK1, DAPK2, DLG1, DNMT1, DOCK1, DOK2, DYNLL2, E2F1, EDA2R, EDAR, EDIL3, EEF1A1, EEF2K, EFHD2, EGF, EGFR, EHMT2, EIF2AK3, ELANE, ELAVL1, ELK1, ENDOG, EPHA2, EPHB6, ERBB2, ETV4, EZH2, EZR, F10, F3, FADD, FAS, FASLG, FASN, FBLIM1, FER, FGF2, FN1, FOXA1, FOXC2, FOXO3, FYN, GDF2, GKN1, GLI2, GLO1, GLUD1, GNE, GRHL2, GSK3B, GSTP1, HAVCR2, HGF, HIF1A, HK2, HMCN1, HMGA1, HMOX1, HOXA10, HRAS, HRC, HSP90B1, HSPA1A, HSPB1, HTRA1, HTRA2, HTRA3, ID2, IFI27, IGF1, IGF1R, IKBKG, IKZF3, IL17A, IL1RAP, IL6, ILK, INHBB, INSR, IQGAP1, IRF6, IRX1, ITGA2, ITGA3, ITGA4, ITGA5, ITGA6, ITGA8, ITGAV, ITGB1, ITGB3, ITGB4, ITGB5, ITPRIP, JUP, KDM3A, KDR, KIF18A, KL, KLF12, KRAS, KRT14, LAMA3, LAMB3, LAMC2, LATS1, LATS2, LCK, LDHA, LGALS1, LGALS3, LGALS8, LMO3, LPAR1, LRP1, LTB4R2, LTF, MAD2L1, MAOA, MAP2K1, MAP2K2, MAP3K1, MAP3K7, MAPK1, MAPK11, MAPK3, MAPK8, MAVS, MCL1, MDM2, MEGF11, MERTK, MET, MGAT5, MMP11, MMP13, MMP2, MMP3, MMP9, MNX1, MSLN, MTA1, MTDH, MTOR, MUC1, MUC4, MYBBP1A, MYC, MYH9, MYO5A, NAT1, NDRG1, NFE2L2, NGF, NKX2-1, NOS2, NOTCH1, NOTCH3, NOX4, NQO1, NRAS, NTF3, NTRK1, NTRK2, NTRK3, OCLN, OGT, OLFM3, ONECUT1, PAK1, PAK2, PAK3, PAK4, PARP1, PBK, PCNA, PDCD4, PDCD6IP, PDGFB, PDGFRB, PDK4, PDPK1, PHLDA2, PIK3C2B, PIK3CA, PIK3CB, PIK3CG, PIK3R1, PIK3R2, PIK3R3, PIN1, PIP5K1C, PITPNC1, PLAT, PLAU, PLAUR, PLG, PLK1, PPARG, PPP1R13B, PPP2CA, PPP2R1A, PPP2R2A, PPP2R2D, PPP2R5A, PRDM1, PRDX1, PRDX4, PRKACA, PRKCA, PRKCI, PRKCQ, PRKD1, PRP4K, PTEN, PTGS2, PTHLH, PTK2, PTK2B, PTK6, PTPN1, PTPN11, PTRH2, PXN, PYCARD, QSOX1, RAC1, RAC3, RACK1, RAD9A, RAF1, RANBP9, RB1, RBFOX2, RBL2, RELA, RHOA, RHOB, RHOC, RHOG, RHOQ, RIPK1, ROCK1, ROR1, RPS6KA3, RPS6KB1, S100A11, S100A4, S100A7, SATB1, SBSN, SCRIB, SDCBP, SEMA7A, SERPINA1, SERPINB1, SERPINB5, SERPINE1, SESN1, SESN2, SESN3, SETD2, SFN, SFRP1, SH3GLB1, SHC1, SIK1, SIK2, SIRPA, SIRT1, SIRT3, SIRT6, SKI, SKP2, SLC2A1, SLC2A2, SLC39A6, SLCO1B3, SLPI, SMAD4, SMAD7, SMARCE1, SNAI1, SNAI2, SNCG, SOD2, SP1, SPHK1, SPIB, SPINK1, SPP1, SPTA1, SRC, SRPX2, SRSF3, STAT3, STK11, STK38, TAGLN, TCF7L2, TFDP1, TGFB1, THBS1, THY1, TIAM1, TIMP1, TJP1, TLE1, TLE5, TLN1, TLR3, TNC, TNFRSF10B, TNFRSF12A, TNFRSF1A, TNFSF10, TP53, TP63, TP73, TPM1, TPP2, TRAF2, TRIM31, TSC2, TSG101, TUBB3, TWIST1, UBE2C, UCHL1, USP11, USP9X, VEGFA, VPS37A, VTN, XAF1, XIAP, XRCC5, YAP1, YWHAZ, ZBTB7A, ZEB1, ZEB2, ZG16B, ZNF304, ZNF32

Column: 12672_2024_926_MOESM4_ESM.xlsx-Supplementary_Table_3-gene
Genes (78): ADCY10, AR, BCL2L15, BIRC5, BUB1, CCDC178, CCN6, CD24, CDC25C, CDH2, CDK11A, CDKN2A, CEACAM5, CEACAM6, CLDN1, CRIPTO, CRYBA1, CSPG4, CXCL8, DAPK2, EDA2R, EDAR, EGFR, ELANE, EPHB6, F10, F3, FASLG, FOXA1, GKN1, GRHL2, HAVCR2, HMCN1, IGF1, IKZF3, IRF6, ITGA4, KIF18A, KRT14, LAMA3, LAMC2, LCK, LTB4R2, MAOA, MEGF11, MMP13, MMP9, MNX1, MUC4, NOS2, NTF3, NTRK1, NTRK2, NTRK3, OCLN, OLFM3, ONECUT1, PAK3, PBK, PIK3CG, PIK3R2, PLAT, PLG, PRKCQ, PTK6, S100A7, SBSN, SERPINB5, SFN, SIK1, SLPI, SPIB, SPINK1, SPP1, SPTA1, TP63, TRIM31, ZG16B
